Paper: PMC11060038
Gene lists read by software from the paper's tables and supplementary files (Rummagene). Names were converted to human gene symbols, whatever the organism studied; row order is not kept.

Column: sciadv.abi4379.nxml-Table_1-Name
Genes (17): NANOG, SOX2, GAPDH, EGF, PPARA, IL6, COL1A1, SLC2A4, CXCL8, POU5F1, G6PC1, GLP1R, VEGFA, HGF, FASN, PCK1, TP53
